Paper: PMC6715913
Source: Rummagene, which extracts columns of genes from supplementary tables. Genes are given as human symbols even where the study used another organism, and not in the table's order.

Column: jvms-81-1157.nxml--Geno-type
Caption: were manually analyzed to find unique RFLP profiles specific to each genotype (Fig. 1Table 1**Table 2**)  The bovine leukemia virus (BLV)env PCR-restriction fragment length polymorphism (PCR-RFLP) profiles in silicoG1G7G2G5G6G9G3G8G4G10
Genes (6): BAG6, C6orf47, CLIC1, GPANK1, MSH5, PRB3
